Paper: PMC4907009
Source: Rummagene, which extracts columns of genes from supplementary tables. Genes are given as human symbols even where the study used another organism, and not in the table's order.

Column: 12864_2016_2807_MOESM4_ESM.xlsx-sTable2-sTable2
Genes (167): IGF1R, MAP4K3, RBM47, ARID1B, COL11A1, NRAS, MDM4, ASNS, ANXA4, DNAJA3, PGD, RRAGB, GRHL2, CLNS1A, APOO, TRAIP, OR1N2, DLST, ATF4, RPS17, RAB10, WDR18, CEBPA, SPI1, MAST4, NDUFB6, NUMA1, SF3A3, WSB2, RBMX, IRF4, SBNO1, POM121C, ADSL, PLA2G2A, NDUFA9, TUBB4B, TEAD2, CTNNB1, PSMD3, GSK3B, PSMC5, TMED6, TUBG1, PTGES3, GABRB3, NCAPD2, KRAS, RPP40, GAD2, ENSA, BCLAF1, ATP5F1A, ERVW-1, GBA1, ACKR3, PRKAR1A, GAMT, ATOH7, HDAC8, NR1H3, ARF4, CHRFAM7A, TNP1, PRDM11, UNKL, SLC25A40, FOXA1, ZEB2, MYB, CDK2, SUB1, COX11, RBMXL1, CENPA, PIK3CA, TOP2A, SDS, NDUFV1, MGP, NAMPT, EXOSC8, OGT, EHMT2, CASP8AP2, OR4D11, SSTR1, ACAD9, CLEC7A, WFDC12, ARHGAP17, GSK3A, RABGGTA, HOXA6, CRNN, TXN, TCF3, MTCH2, ZNF234, TFG, KRT3, RFC2, UBAP1, E2F1, G2E3, PECR, DHX30, RASL10B, RBBP4, ADRB2, SPEN, MS4A8, SULT1C4, EZH2, PHLPP1, APC, EGLN1, KIR2DS5, KLF5, CACNA1I, LPA, PRDX1, AKR1A1, ZNF672, BRAF, SLC39A4, CHST14, ZBTB26, RREB1, NUTF2, SHOX, DDX52, TOM1, CYC1, POLR1F, ARNT, KIR2DS2, MTHFD1, PPM1G, HMGCS2, PRKN, CLPB, CPN1, PITX3, RAN, HNRNPA1, SKIL, COPE, HNF1B, CBFB, RRN3, INSM2, POLR2B, SPDEF, ZNF135, GTF3A, LRPPRC, POM121, ZNF236, TOPBP1, NXF3, CDK4, ZMIZ1, ERG, PAX8, BUB1B, SOX6

Column: 12864_2016_Article_2807.nxml--Gene
Caption: The **2**  Outlier genes whose predictive genetic biomarkers are the gene itself (in italic) or from the same gene family/protein complex, suggesting potential oncogenic addiction or a synthetic lethal relationship. Genetic biomarkers and tumor types are listed by decreasing statistical significance of associationAPCARID1BATP5A1BRAFCDK2CRNNCTNNB1DHX30E2F1FOXA1Breast BaA_subtype;Prostate_adenocarcinoma;Breast Her2_subtype;Breast ER+HNRNPA1KRASLRPPRCNRASPIK3CAPSMD3RBBP4RBM47RBMXL1RPS17RREB1SF3A3SLC25A40SPENTOP2ATOPBP1TUBG1WDR18ZMIZ1ZNF234ZNF236
Genes (25): RBBP4, TUBG1, RREB1, SF3A3, RPS17, E2F1, ARID1B, PSMD3, TOP2A, ZNF236, ZNF234, CTNNB1, RBM47, SPEN, FOXA1, LRPPRC, TOPBP1, CRNN, CDK2, SLC25A40, WDR18, HNRNPA1, ATP5F1A, DHX30, RBMXL1
